Source: Rummagene, which extracts columns of genes from supplementary tables. Genes are given as human symbols even where the study used another organism, and not in the table's order.

Genes (12): ADM, ADM2, CALCA, CALCB, CALCRL, CRCP, ELAVL4, IAPP, MMP2, RAMP1, S100A12, SRSF6
Column: MDS-40-1148.nxml-TABLE_1-Gene

Paper: PMC12160970
